Paper: PMC4219774
Source: Rummagene, which extracts columns of genes from supplementary tables. Genes are given as human symbols even where the study used another organism, and not in the table's order.

Column: pone.0111721.s008.xlsx-master_table_2-Unnamed_2
Caption: table listing all RP gene duplicates recovered by our pipeline can be found in **Table S1**  Table representing all our RP gene duplicates in 8 mammalian genomes and outgroup chicken. The clade_num represents the syntenic relationships between gene duplicates.(XLSX)  Click here for additional data file
Genes (76): RPS25, RPS27, RPL4, RPS19, RPS9, RPL27A, RPS24, RPLP1, RPL35A, RPL13, RPLP0, RPS11, RPL9, RPL6, RPL12, RPS17, RPS2, RPS3, RPS27A, RPL19, RPL18A, RPS14, RPL17, RPL18, RPL32, RPS12, RPL5, RPL37, RPL31, RPS28, RPS15A, RPL7, RPL37A, RPS15, RPS5, RPS26, RPL11, RPS18, RPL23, RPL28, RPL27, RPL15, RPL30, RPS8, RPL29, RPS3A, RPL10, RPL24, RPS13, RPS21, RPS29, RPS23, RPS7, RPS6, RPL7A, RPL8, RPS16, RPL22, RPL35, RPL36A, RPS4X, RPS20, RPL39, RPL10A, RPL23A, RPL21, RPL13A, RPLP2, RPL3, RPSA, RPL36, RPL38, RPL34, RPS10, RPL26, RPL14

Column: pone.0111721.s009.xlsx-manu_paml_table-Unnamed_2
Caption: to calculate branch-specific omega values for a sub-sample of 28 RP gene families (see **Table S2**)  Table for all RP families that have PAML branch-specific Ka and Ks values. The clade_num represents the syntenic relationships between duplicates.(XLSX)  Click here for additional data file
Genes (28): RPS21, RPS3, RPS18, RPL28, RPS5, RPL12, RPL38, RPS14, RPLP0, RPLP1, RPL11, RPL22, RPS11, RPS7, RPL10A, RPL8, RPL14, RPL13, RPS16, RPS13, RPL35, RPS28, RPL10, RPLP2, RPS15, RPL18A, RPL4, RPS9
